Gene lists read by software from the paper's tables and supplementary files (Rummagene). Names were converted to human gene symbols, whatever the organism studied; row order is not kept.

Genes (138): ABCC6, ACTA2, AKT1, ALK, ANKRD11, APC, ARID1A, ARID1B, ARID2, ATM, ATRX, AXIN2, B2M, BAP1, BCORL1, BCR, BLM, BRAF, BRCA2, BRD4, CDK7, CDK8, CHEK2, COL1A1, CREBBP, CUL3, CYLD, DDR2, DICER1, DYNC2H1, ELOC, EML4, ERBB2, ERBB3, ERBB4, ERCC5, ERCC6, ETS1, ETV4, ETV5, FANCD2, FANCF, FAS, FBXW7, FGF3, FH, FLCN, FOXL2, FOXP1, GABRA6, GATA4, GLI2, GNAS, HOXB13, HSPG2, IDH1, IFNGR1, IL10, JAGN1, JAK3, JUN, KAT6B, KDM5C, KDR, KIT, KMT2A, KMT2B, KMT2C, KMT2D, KRAS, LRP1B, LZTR1, MAP3K1, MCL1, MDM4, MED12, MET, MLH1, MSH6, MTOR, MTRR, MYC, NBN, NF1, NF2, NFE2L2, NFKBIA, NIPBL, NOTCH3, NRG1, NSD1, NT5C2, PARP2, PAX3, PBRM1, PDE11A, PDSS2, PIK3CA, POLE, PPM1D, PRSS1, PTPRT, RAD50, RBBP8, RBM10, RET, ROS1, RPL22, RUNX1, RUNX3, RXRA, SBDS, SDHA, SDHC, SETD2, SH2B3, SIX1, SMARCA4, SMARCB1, SMARCE1, SOX10, STAT5B, TBK1, TCF3, TERT, TGFBR2, TMPRSS2, TP53, TSC1, TSC2, TUBB3, UBR5, UGT1A1, VEGFA, VHL, WEE1, WRN, XRCC2
Column: Table_1.xls-Sheet1-Hugo_Symbol; Table_1.xls-Sheet1-Gene_refGene
Caption: diagnosed with TNM stage I, and 10% had distant metastases ( Table 1 ; **Table S1**)  Clinical characteristics of all the patients  Click here for additional data file

Paper: PMC10324516
